Gene lists read by software from the paper's tables and supplementary files (Rummagene). Names were converted to human gene symbols, whatever the organism studied; row order is not kept.

Genes (621): ADAM17 ADAM28 ADAM9 ADCYAP1 ADGRE5 ADM AGT ALKAL1 ALKAL2 AMH ANG ANGPT1 ANGPT2 ANGPT4 ANGPTL3 ANPEP ANXA1 ANXA2 APELA APLN APLP2 APOB APOE APP AREG ARTN AVP BAG6 BGN BMP10 BMP15 BMP2 BMP4 BMP5 BMP6 BMP7 BMP8A BMP8B BSG BST2 BTC BTLA C1QA C1QL1 C1QL2 C1QL3 C1QL4 C3 C4A C4BPA CADM1 CADM3 CALCA CALCB CALR CCL1 CCL11 CCL13 CCL14 CCL15 CCL16 CCL17 CCL18 CCL19 CCL2 CCL20 CCL21 CCL22 CCL23 CCL24 CCL25 CCL26 CCL27 CCL28 CCL3 CCL3L1 CCL4 CCL4L1 CCL5 CCL7 CCL8 CCN1 CD14 CD160 CD1B CD1D CD200 CD209 CD24 CD248 CD274 CD34 CD40LG CD44 CD47 CD48 CD52 CD58 CD59 CD6 CD70 CD72 CD80 CD84 CD86 CD93 CD99 CDH1 CEACAM1 CEACAM5 CEACAM6 CELSR2 CELSR3 CFH CHL1 CLCF1 CLEC1B CLEC2A CLEC2B CLEC2D CLEC4G CLEC4M CNTF CNTN1 COL10A1 COL11A1 COL11A2 COL12A1 COL13A1 COL14A1 COL15A1 COL16A1 COL17A1 COL18A1 COL19A1 COL1A1 COL1A2 COL20A1 COL21A1 COL22A1 COL24A1 COL26A1 COL27A1 COL28A1 COL2A1 COL3A1 COL4A1 COL4A2 COL4A3 COL4A4 COL4A5 COL4A6 COL5A1 COL5A2 COL5A3 COL6A1 COL6A2 COL6A3 COL6A5 COL6A6 COL7A1 COL8A1 COL8A2 COL9A1 COL9A2 COL9A3 CSF1 CSF2 CSF3 CSPG4 CTF1 CX3CL1 CXCL1 CXCL10 CXCL11 CXCL12 CXCL13 CXCL14 CXCL16 CXCL2 CXCL3 CXCL5 CXCL6 CXCL8 CXCL9 DCN DEFB1 DEFB103A DEFB103B DEFB106A DEFB106B DEFB4A DEFB4B DKK1 DKK2 DKK4 DLK1 DLL1 DLL3 DLL4 DSC1 DSC2 DSC3 DSCAM DSCAML1 EBI3 EDA EDIL3 EDN1 EDN2 EDN3 EFEMP1 EFNA1 EFNA2 EFNA3 EFNA4 EFNA5 EFNB1 EFNB2 EFNB3 EGF EPGN EPO EREG ESAM EZR F11R F13A1 FAM3C FASLG FBN1 FCER2 FGA FGF1 FGF10 FGF16 FGF17 FGF18 FGF19 FGF2 FGF20 FGF21 FGF22 FGF23 FGF3 FGF4 FGF5 FGF6 FGF7 FGF8 FGF9 FGFR1 FGL1 FLRT1 FLRT2 FLRT3 FLT3LG FN1 FSTL1 GAL GAS1 GAS6 GAST GDF1 GDF10 GDF11 GDF15 GDF2 GDF3 GDF5 GDF6 GDF7 GDF9 GDNF GH1 GH2 GLG1 GP1BA GPI GREM1 GRN GRP GUCA2A GZMB HAVCR1 HBEGF HGF HHLA2 HLA-A HLA-B HLA-C HLA-DPA1 HLA-DPB1 HLA-DQA1 HLA-DQA2 HLA-DQB1 HLA-DQB2 HLA-DQB3 HLA-DRA HLA-DRB1 HLA-DRB3 HLA-DRB4 HLA-DRB5 HLA-E HLA-F HLA-G HMGB1 HP HSPG2 IAPP ICAM1 ICAM2 ICAM3 ICAM4 ICAM5 ICOSLG IFNA1 IFNA10 IFNA14 IFNA16 IFNA17 IFNA2 IFNA21 IFNA4 IFNA5 IFNA6 IFNA7 IFNA8 IFNB1 IFNE IFNG IFNK IFNL1 IFNL2 IFNL3 IFNW1 IGF1 IGF2 IGFBP7 IGFBPL1 IGSF11 IHH IL10 IL11 IL12A IL12B IL13 IL15 IL16 IL17A IL17B IL17C IL17F IL18 IL19 IL1A IL1B IL1RAP IL1RAPL1 IL1RAPL2 IL1RN IL2 IL20 IL21 IL22 IL24 IL25 IL26 IL27 IL3 IL31 IL32 IL33 IL34 IL36A IL36B IL36G IL36RN IL37 IL38 IL4 IL5 IL6 IL7 IL9 INHBA INHBB INS ITGA5 ITGAV JAG1 JAG2 JAM2 JAM3 JAML KISS1 KITLG KMT2E L1CAM LAIR1 LAMA2 LAMA5 LCN1 LECT2 LEP LGALS1 LGALS3 LGALS9 LIF LPAR1 LRFN1 LRFN2 LRFN3 LRFN4 LRFN5 LRPAP1 LTA LTB LTF LY6H LY9 MADCAM1 MCAM MDK MELTF MICA MICB MIF MMP2 MMRN2 MPZL1 MRC1 MSN MST1 MSTN MUC7 NCAM1 NCR3LG1 NECTIN1 NECTIN2 NECTIN3 NGF NID1 NLGN1 NMB NODAL NRG1 NRG2 NRG3 NRG4 NRN1 NRTN NRXN1 NRXN2 NRXN3 NTN1 OMG OSM OSTN OXT PDCD1LG2 PDGFA PDGFB PDGFC PDGFD PECAM1 PF4 PF4V1 PGF PI16 PLAU PLAUR PLG PLTP PODXL PODXL2 PPBP PRG4 PRL PRNP PROS1 PSAP PSG7 PSG9 PSPN PTH PTHLH PTN PTPRC PTPRK PTPRM PVR RAET1E RARRES2 RELN RNASE2 RNASET2 RPS19 RSPO1 RSPO2 RSPO3 RSPO4 RTN4R RTN4RL1 RTN4RL2 S100A8 S100A9 SAA1 SCD5 SCRG1 SDC1 SDC2 SELPLG SEMA3A SEMA3B SEMA3C SEMA3E SEMA3F SEMA3G SEMA4A SEMA4B SEMA4C SEMA4D SEMA5A SEMA6A SEMA6B SEMA6D SEMA7A SERPINE1 SERPINF1 SERPING1 SERTAD1 SFTPA1 SFTPA2 SFTPD SHANK1 SHANK2 SHH SIGLEC1 SIGLEC15 SIGLEC9 SLAMF1 SLAMF6 SLIT1 SLITRK4 SLPI SMOC1 SOST SPINK1 SPON2 SPP1 SPX TAFA2 TAX1BP3 TENM1 TENM2 TENM3 TENM4 TFPI TGFA TGFB1 TGFB2 TGFB3 TGFBR3 TGM2 THBS1 THPO THY1 TIE1 TIMP1 TIMP2 TIMP3 TNC TNF TNFSF10 TNFSF11 TNFSF12 TNFSF13 TNFSF13B TNFSF14 TNFSF15 TNFSF18 TNFSF4 TNFSF8 TNFSF9 TSLP TSPAN1 TXLNA ULBP1 ULBP2 ULBP3 UNC5D VCAM1 VCAN VEGFA VEGFB VEGFC VEGFD VTN VWC2L VWF WFIKKN2 WNT1 WNT10A WNT10B WNT2 WNT2B WNT3 WNT3A WNT4 WNT5A WNT5B WNT7A WNT7B WNT8A WNT8B WNT9A WNT9B XCL1 XCL2 ZG16B
Column: btae089_supplementary_data.xlsx-Supp_Data_1-Ligand_1

Genes (15): CRLF1 CSF1 FGG FLRT2 GDF9 IL12A IL12B IL23A IL27 INHBB ITGB1 ITGB3 ITGB5 LTA MMP9
Column: btae089_supplementary_data.xlsx-Supp_Data_1-Ligand_2

Genes (437): ABCA1 ACKR1 ACKR2 ACKR3 ACKR4 ACVR1 ACVR1B ACVR1C ACVRL1 ADCYAP1R1 ADGRA2 ADGRB1 ADGRB2 ADGRB3 ADGRE5 ADGRG1 ADGRG6 ADGRL1 ADGRL2 ADGRL3 AGTR1 AGTR2 ALCAM ALK AMFR AMHR2 APLNR AR AVPR1A AVPR1B AVPR2 AXL BCAM BMPR1A BMPR1B BRS3 C3AR1 C5AR1 C5AR2 CADM1 CADM3 CADM4 CALCR CALCRL CCKBR CCR1 CCR10 CCR2 CCR3 CCR4 CCR5 CCR6 CCR7 CCR8 CCR9 CCRL2 CD160 CD177 CD1D CD2 CD200R1 CD209 CD22 CD226 CD244 CD248 CD27 CD28 CD320 CD33 CD36 CD38 CD4 CD40 CD44 CD46 CD47 CD5 CD55 CD63 CD69 CD72 CD74 CD80 CD84 CD8A CD9 CD93 CD96 CDH2 CEACAM1 CEACAM5 CEACAM6 CEACAM8 CELSR2 CELSR3 CHL1 CLEC14A CMKLR1 CMKLR2 CNTFR COL13A1 CR1 CR2 CRTAM CSF1R CSF2RA CSF2RB CSF3R CSPG4 CTLA4 CX3CR1 CXADR CXCR1 CXCR2 CXCR3 CXCR4 CXCR5 CXCR6 DCBLD2 DCC DDR1 DDR2 DIP2A DSCAM DSG1 DSG2 DSG3 DSG4 EDA2R EDAR EDNRA EDNRB EGFR ENO1 EPHA1 EPHA2 EPHA3 EPHA4 EPHA5 EPHA7 EPHA8 EPHB1 EPHB2 EPHB3 EPHB4 EPHB6 EPOR ERBB2 ERBB3 ERBB4 ESAM F11R FAS FCGR2B FCGR3B FGFR1 FGFR2 FGFR3 FGFR4 FGFRL1 FLT1 FLT3 FLT4 FPR1 FPR2 FPR3 FZD1 FZD10 FZD2 FZD3 FZD4 FZD5 FZD6 FZD7 FZD8 FZD9 GALR2 GALR3 GFRAL GHR GPR37 GPR37L1 GPR75 GRPR GUCY2C HAVCR1 HAVCR2 HRH4 ICAM3 ICOS IFNAR1 IFNGR1 IGDCC3 IGDCC4 IGF1R IGF2R IL10RA IL10RB IL11RA IL12RB1 IL13RA1 IL13RA2 IL15RA IL17RA IL17RB IL18R1 IL1R1 IL1R2 IL1RAPL1 IL1RAPL2 IL20RA IL21R IL22RA1 IL22RA2 IL27RA IL2RA IL2RG IL31RA IL33R IL36R IL3RA IL6R IL6ST IL7R IL9R INSR ISLR2 ITGA1 ITGA2 ITGA2B ITGA3 ITGA4 ITGA5 ITGA6 ITGA8 ITGA9 ITGAL ITGAM ITGAV ITGAX ITGB1 ITGB2 ITGB3 ITGB5 ITGB6 ITGB7 JAM2 JAM3 KDR KIR2DL1 KIR2DL2 KIR2DL3 KIR2DL4 KIR2DL5A KIR2DL5B KIR2DS1 KIR2DS2 KIR2DS4 KIR3DL1 KIR3DL2 KIR3DL3 KIR3DS1 KISS1R KIT KLRB1 KLRD1 KLRF1 KLRF2 KLRG1 KLRK1 KREMEN1 KREMEN2 L1CAM LAG3 LAIR1 LDLR LEPR LGALS1 LGR4 LGR5 LGR6 LIFR LILRA4 LILRB1 LILRB2 LILRB4 LMBR1L LRP1 LRP2 LRP4 LRP5 LRP6 LRP8 LSR LTBR LTK LY9 MCAM MERTK MET MFRP MPL MPZL1 MRGPRX2 MST1R MUC1 NCR2 NCR3 NECTIN1 NECTIN3 NEO1 NGFR NMBR NOTCH1 NOTCH2 NOTCH3 NOTCH4 NPR3 NRCAM NRP1 NRP2 NRXN1 NTRK1 OLR1 OSMR OXTR PDCD1 PDGFRA PDGFRB PDPN PIGR PILRA PITPNM3 PLAUR PLG PLGRKT PLSCR1 PLSCR4 PLXDC1 PLXDC2 PLXNA1 PLXNA4 PLXNB1 PLXNB2 PLXNB3 PLXNC1 PLXND1 PRLR PRTG PTCH1 PTCH2 PTH1R PTH2R PTPRA PTPRC PTPRD PTPRF PTPRJ PTPRK PTPRM PTPRS PTPRT PTPRU PTPRZ1 PVR PVRIG RET ROBO1 ROBO2 ROBO4 ROR1 ROR2 SCARB1 SCD5 SCTR SDC1 SDC2 SDC4 SELE SELL SELP SIGIRR SIGLEC10 SIGLEC5 SIRPA SIRPG SLAMF1 SLAMF6 SMOC2 SORCS3 SORL1 SORT1 SPN STX1A STX3 STX4 TEK TGFBR1 TIE1 TIGIT TLR2 TLR4 TLR5 TLR6 TLR8 TMIGD2 TNFRSF10A TNFRSF10B TNFRSF10C TNFRSF10D TNFRSF11A TNFRSF11B TNFRSF12A TNFRSF13B TNFRSF13C TNFRSF14 TNFRSF17 TNFRSF18 TNFRSF1A TNFRSF1B TNFRSF21 TNFRSF25 TNFRSF4 TNFRSF6B TNFRSF8 TNFRSF9 TYRO3 UNC5C VASN VIPR1 VIPR2 VLDLR VSIR VTCN1 WIF1 XCR1
Column: btae089_supplementary_data.xlsx-Supp_Data_1-Receptor_1

Genes (72): ACVR1 ACVR2A ACVR2B BMPR1A BMPR2 CRLF2 CSF2RB ERBB2 ERBB3 ERBB4 GFRA1 GFRA2 GFRA3 GFRA4 HCST IFNAR2 IFNGR2 IFNLR1 IL10RB IL12RB2 IL17RC IL17RE IL18RAP IL1RAP IL20RB IL23R IL2RB IL2RG IL4R IL5RA IL6ST ITGA1 ITGA10 ITGA11 ITGA2 ITGA3 ITGA4 ITGA5 ITGA7 ITGA8 ITGA9 ITGAD ITGAE ITGAL ITGAM ITGAV ITGAX ITGB1 ITGB2 ITGB3 ITGB5 KDR KLRC1 KLRC2 LIFR LRP5 LRP6 MET OSMR PLXNA1 PLXNA2 PLXNA3 PLXNA4 PLXND1 RAMP1 RAMP2 RAMP3 RECK SIGIRR TGFBR2 TGFBR3 TLR2
Column: btae089_supplementary_data.xlsx-Supp_Data_1-Receptor_2

Genes (9): ACVR1B EGFR FZD5 IL2RG IL6ST ITGB3 NRP1 NRP2 PLXNA4
Column: btae089_supplementary_data.xlsx-Supp_Data_1-Receptor_3

Paper: PMC10955248
